Gene lists read by software from the paper's tables and supplementary files (Rummagene). Names were converted to human gene symbols, whatever the organism studied; row order is not kept.

Genes (8): IL6 CYP7A1 NR0B2 CYP27A1 GAPDH NR1H4 FGFR4 TJP1
Column: foods-13-03812.nxml-Table_1-Target_Gene

Paper: PMC11640740
